Paper: PMC12854009
Source: Rummagene, which extracts columns of genes from supplementary tables. Genes are given as human symbols even where the study used another organism, and not in the table's order.

Column: ART-78-105-s003.pdf-0-Gene
Genes (39): ABL2, AFF4, ANKRD28, ATF3, CD83, CRY1, CXCL8, DNAJA1, DNAJB1, DNAJB6, DUSP1, EGR1, FOS, FOSB, GADD45B, HSP90AB1, HSPA1A, HSPA8, HSPD1, IER3, IER5, JUN, KLF4, KLF6, MAFF, NAMPT, NFKBIA, NR4A1, NR4A2, PPP1R15A, RAB7A, RHOB, SEMA4A, SGK1, SIK3, SLC25A44, SOD2, SPAG9, ZFP36

Column: ART-78-105-s003.pdf-1-LMNA
Genes (39): ADAM17, ANXA1, ARIH1, BAG3, CCL3, CCNL1, CHORDC1, CSRNP1, CXCL2, CXCL3, DDIT3, DNAJA4, DNAJB4, EGR2, FNIP2, HNRNPC, HSP90AA1, HSPA1B, HSPE1, HSPH1, IER2, IRAK2, JUNB, JUND, KDM6B, KIF1B, NFKB1, NFKBIZ, P4HA1, PAPSS2, PNRC1, RASGEF1B, RHEB, SQSTM1, TNFAIP3, UBB, UBC, WHRN, ZNF267

Column: ART-78-105-s003.pdf-2-ATF6
Genes (39): ARL8B, BMP2K, BTG2, CDKN1A, CELF2, CLK1, CYB5D1, DNAAF9, ELMO1, EPS15, ETF1, FCHSD2, FKBP5, FLI1, FRMD4A, FRMD4B, GPBP1, H3-3B, ITPR2, LRMDA, MAPK6, MEF2A, MEF2C, MERTK, MGAT1, MRPL18, MRPS6, MYO5A, PICALM, PLCG2, RELB, SDCBP, SLC16A10, SLC25A33, SOCS3, SRGN, TBC1D22A, TBXAS1, TCF12

Column: ART-78-105-s003.pdf-3-FTX
Genes (40): ANKRD44, ANKS1A, ARHGAP18, ARHGAP24, ATG7, ATM, ATP8B4, BAZ2B, CHD9, CTNND1, DAPK1, DISC1, DOCK2, DOCK8, GRK3, INPP5D, ITSN2, JAK2, KANSL1, MED13L, MGAT4A, OSBPL3, PARP8, RIN3, ROCK1, SLC9A9, SNX29, SSH2, ST6GAL1, STAG1, SYK, TBC1D5, TET3, USP24, UTRN, VPS13C, WDFY3, WWP1, ZEB2, ZFHX3

Column: ART-78-105-s003.pdf-4-PTEN
Genes (39): ASH1L, ATRN, CFD, COP1, DPYD, ETV6, FCHO2, FOXP1, FTL, GCNT1, GNAQ, KDM2A, LPP, MACF1, MARCHF1, MARCO, MGAT5, NCOA1, NSD1, NUPR1, PLCL2, PLXDC2, PREX1, RASA1, RERE, RNF213, RREB1, S100A4, SGMS1, SLCO2B1, SMAP2, TBL1XR1, TENT2, TMCC1, TNRC18, TNRC6B, TRPS1, VPS13B, WDFY2

Column: ART-78-105-s003.pdf-5-C1QB
Genes (41): AIF1, ATP5F1E, B2M, BRI3, C1QA, C1QC, CD59, CD63, CD68, CD81, COXFA4, CST3, CSTB, CTSB, CTSS, CYBA, EMP3, FCGR3A, GPNMB, GRN, IFI30, LGALS1, LGALS3, LYZ, NPC2, OAZ1, PRDX1, PSAP, RNASE1, S100A10, S100A11, S100A6, SERF2, SH3BGRL3, TIMD4, TIMP1, TMSB10, TMSB4X, TSPO, TYROBP, VAMP8

Column: ART-78-105-s003.pdf-6-IFI27
Genes (40): ACP5, ACTB, ACTG1, ALDH1A1, ALDH2, ALOX5AP, APOE, ARPC1B, ARPC5, ATP6V0B, C2, CALM2, CLIC1, COMT, COX6C, CRIP1, CTSD, CTSZ, CYBB, DHRS7, FCGRT, FTH1, GCHFR, LAPTM5, MGST3, MYL6, NCF1, NDUFA1, NDUFB2, NME2, PFDN5, PFN1, POLR2L, S100A8, S100A9, SCP2, SERPINF1, SRP14, UBL5, VSIG4

Column: ART-78-105-s003.pdf-7-ATP5MF
Genes (39): APOBEC3A, AQP9, AREG, ARPC3, BCL2A1, BLOC1S1, CD1D, CD48, CD93, CLEC4E, EREG, FBP1, FCAR, FCN1, FOLR2, FYN, G0S2, GK, GLT1D1, GPAT3, GPX4, HLA-C, ICAM3, ITGAX, LGALS2, LIMD2, MPP7, NFIL3, NOP10, P2RY8, PLCB1, RHOA, RIPOR2, S100A12, S100Z, SERPINA1, THBS1, UQCR10, YBX1

Column: ART-78-105-s003.pdf-8-SLC7A5
Genes (40): ABTB3, ARHGAP26, CCDC88C, CD36, CD52, CRISPLD2, FOSL2, IL1B, IL1R2, IRAK3, IRS2, JAML, JARID2, LSP1, MAP2K1, MXD1, PDE4B, PID1, PLAC8, PLXNC1, PRKCB, PTK2B, PTPRE, RGS2, RILPL2, RNF144B, SAMSN1, SEMA4D, SIK3, SIPA1L1, SLC22A4, SRGN, ST6GALNAC3, STAT4, SULF2, TMEM170B, TNFRSF1B, VCAN, VEGFA, ZBTB16

Column: ART-78-105-s003.pdf-9-ACSL1
Genes (26): AOAH, ATP13A3, CXCR4, CYRIA, ELL2, IL1R1, MAP4K4, MGST1, NAMPT, NLRP3, PDE4A, PLAUR, PPIF, RABGEF1, RASSF3, RBKS, SELL, SLC25A37, SMAD3, SPATA13, SYTL3, TAMALIN, TET2, TNFAIP3, TNFAIP6, ZNF331
